Paper: PMC7951965
Gene lists read by software from the paper's tables and supplementary files (Rummagene). Names were converted to human gene symbols, whatever the organism studied; row order is not kept.

Column: KRNB_18_1805909.nxml--Gene
Caption: Summary of TEs detected in new DBASS5 recordsBRCA2NF2ATMPKD1CFTRF8BRCA1DMDGPR143VPS4BCSTBMSH2CYP17A1CEP290COL4A5
Genes (15): F8, CYP17A1, NF2, BRCA2, CEP290, DMD, CSTB, PKD1, ATM, VPS4B, CFTR, MSH2, COL4A5, BRCA1, GPR143
